Paper: PMC10924015
Source: Rummagene, which extracts columns of genes from supplementary tables. Genes are given as human symbols even where the study used another organism, and not in the table's order.

Column: 11255_2023_Article_3831.nxml-Table_3-Gene
Genes (6): CFHR5, C8A, MASP2, CFH, CFI, CFHR3
